Source: Rummagene, which extracts columns of genes from supplementary tables. Genes are given as human symbols even where the study used another organism, and not in the table's order.

Genes (49): S100A14, TMEM125, FXYD3, HOOK1, BSPRY, GPR87, LIMA1, CDH3, MARVELD3, SH3YL1, EXPH5, MAL2, ANKRD22, ST14, IRF6, PTK6, EPCAM, TMPRSS4, VAMP8, CLDN7, MPZL2, ELMO3, CDC50B, EPN3, CDH1, FGFBP1, MAPK13, ZNF165, QSOX1, RAB25, GRHL1, CRB3, PAK6, EPPK1, P2RY2, ESRP2, TACSTD2, LAD1, ITGB6, F11R, ESRP1, SPINT1, CDS1, ADAP1, TSPAN1, BIK, PKP3, B3GNT5, FGD4
Column: v1.xml-Table_1-Unnamed_1

Genes (47): ALPK2, RECK, MAP1B, COL5A2, TNPO1, TPK1, BATF3, DENND5A, NXPE3, ST3GAL2, DLX1, FGFR1, CRTAP, CCDC174, TTC28, JADE1, SACS, CEP170, STXBP4, VIM, SIRT1, CAP2, SYDE1, DENND5B, EMP3, TXNDC15, ZEB2, P3H1, CNRIP1, TMEM158, JAM3, BCHE, EPB41L5, FERMT2, DDAH1, OSBPL6, CHN1, AZI2, PMP22, SLC47A1, CSGALNACT2, SLC16A6, STX2, SLC2A3, MSRB3, NFX1, LIX1L
Column: v1.xml-Table_2-Unnamed_1

Paper: PMC3337721
